Paper: PMC12602212
Gene lists read by software from the paper's tables and supplementary files (Rummagene). Names were converted to human gene symbols, whatever the organism studied; row order is not kept.

Column: fonc-15-1705199.nxml-Table_1-Gene
Genes (5): TMC6, MPIG6B, SIL1, SNX14, ALOX12B
